Gene lists read by software from the paper's tables and supplementary files (Rummagene). Names were converted to human gene symbols, whatever the organism studied; row order is not kept.

Genes (10): SUPT20H C5 C12orf57 C3 C6 PLAC8 C4A C9 C2 C7
Column: RA-015-D5RA00196J-s001.pdf-0-Atom

Paper: PMC11967170
